Gene lists read by software from the paper's tables and supplementary files (Rummagene). Names were converted to human gene symbols, whatever the organism studied; row order is not kept.

Genes (54): CHMP7, DIABLO, GPX4, GSDMC, NLRP2, IRF2, CHMP2B, NOD2, CHMP3, CHMP4A, PYCARD, NLRC4, IL1B, NLRP6, NLRP3, TNF, AIM2, SCAF11, CASP8, IL1A, CASP9, GSDMA, IL18, IRF1, GSDMB, TLR3, GSDMD, TP53, CHMP6, CASP4, CHMP4B, BAX, GSDME, BAK1, CYCS, TIRAP, NOD1, CHMP2A, GZMB, NLRP7, PJVK, IL6, CASP1, ELANE, TP63, CHMP4C, CASP6, NLRP1, CASP3, TLR4, CASP5, HMGB1, PLCG1, PRKACA
Column: 13402_2023_818_MOESM1_ESM.docx-0-Gene
Caption: The pyroptosis-related gene list (see Supplementary Table **1**)  Supplementary file1 (DOCX 108 KB)

Paper: PMC10618383
